Paper: PMC10178253
Gene lists read by software from the paper's tables and supplementary files (Rummagene). Names were converted to human gene symbols, whatever the organism studied; row order is not kept.

Column: foods-12-01781.nxml--Gene
Caption: glyceraldehyde-3-phosphate dehydrogenase (GAPDH) as an internal reference. The relevant primer sequences are shown in **Table 1**  Primers for quantitative RT-PCRGAPDHFXRFGF19CYP7A1CYP8B1CYP27A1CYP7B1SREBP2HMGCRLDLRABCA1
Genes (11): ABCA1, CYP27A1, CYP7A1, CYP7B1, CYP8B1, FGF19, GAPDH, HMGCR, LDLR, NR1H4, SREBF2
